Paper: PMC12075139
Gene lists read by software from the paper's tables and supplementary files (Rummagene). Names were converted to human gene symbols, whatever the organism studied; row order is not kept.

Column: Table2.xlsx-Sheet_1-Unnamed_9
Genes (133): UBXN2A KRTAP3-1 KRTAP16-1 CDH9 FAM228A P3H4 ADCY8 DICER1 CHIC2 KRT16 KRT28 KRT25 MFSD2B INPP5B SNIP1 HSPG2 AIRIM EFR3A CENPO KRT10 HHLA1 KLHL10 KRT23 KRTAP9-2 NT5C3B RSPO1 JUP ODAD4 KLHL11 CELA3B KRT36 POU3F1 KRT24 KRT39 KRT33A TNS4 DNALI1 KRT9 DNMT3A POMC NCOA4 LHX9 GJD3 DENND1B CDC42 CDCA8 KRT20 ALOX5 KRT17 SERPINA5 KRT40 KRT14 KIAA1217 EFR3B YRDC ADCY3 MTF1 KRTAP17-1 CDH18 HAP1 MEAF6 KRT37 RAP1GAP SMARCE1 PARG ITSN2 KRT222 KRTAP4-7 GNL2 SERPINA12 NCOA1 EPHA10 CHAT KRTAP3-3 GAST DEPP1 OC90 CNTN1 TOP2A OR13A1 UTP11 KRT27 NEK7 CXCL12 FKBP1B MSMB KRT31 IL7 FKBP10 ALPL PTRHD1 PFN4 WNT4 KRT32 WDCP KRT15 KRT19 PDZRN4 EIF1 PTF1A TP53I3 ECE1 TIMM23 IGFBP4 DCC KCNQ3 KLHL29 ATAD2B PDGFRA MSRB2 ZNF22 MARCHF8 KRT12 MANEAL FAM228B PKIA GSX2 ZFAND4 ACLY OGDHL ZC3H12A DNAJC27 RASSF4 SIPA1L1 USP48 CCR7 SF3B6 OTUD1 SF3A3 RGS6 FHL3 TMEM72 EIF4G3

Column: Table2.xlsx-Sheet1-Unnamed_17
Genes (103): PFN4 KRTAP3-3 KRT32 FKBP10 KRT37 ACLY JUP CDCA8 POMC EFR3B KRT39 MANEAL UBXN2A ECE1 EIF1 USP48 MEAF6 WDCP SF3A3 DCC DNMT3A ADCY8 TOP2A SNIP1 IGFBP4 INPP5B SIPA1L1 UTP11 KRT16 ATAD2B KRT10 IL7 HSPG2 FHL3 TIMM23 KRT31 KRT222 ALPL KRT27 OGDHL KRT14 KRTAP16-1 CDC42 YRDC KRT24 KRT23 KRT15 ODAD4 ZNF22 AIRIM P3H4 PDGFRA DICER1 ZC3H12A WNT4 KRT36 DEPP1 CHIC2 KRTAP4-7 ADCY3 GSX2 OC90 PKIA POU3F1 KLHL10 CNTN1 HAP1 CCR7 DENND1B CENPO KRT25 KRT9 KRTAP9-2 KRT33A MARCHF8 NCOA1 GNL2 ALOX5 KRT19 KIAA1217 RAP1GAP SMARCE1 DNAJC27 KRT20 EPHA10 CXCL12 LHX9 SF3B6 CDH18 ITSN2 NCOA4 KRT28 KRT17 GJD3 PARG KCNQ3 DNALI1 NEK7 KRT40 KRTAP3-1 PTF1A KRT12 MTF1

Column: Table14.xlsx-Sheet_1-Unnamed_9
Genes (155): CEPT1 ZNF22 DEPP1 PROK1 KRT15 KRT39 EPCAM SLC2A13 AXDND1 REDIC1 KRT32 VSX2 ZFAND4 EIF1 KCNK5 ABCD4 RPS6KL1 SIPA1L1 KRT23 COL22A1 KRT37 LHX4 KRT27 DLST FAM135B KCNA3 QSOX1 KRTAP3-3 KCNK12 NPC2 LIN52 HEATR1 KRT17 KCNK17 PDGFRA JUP MOCS1 KRTAP16-1 DRAM2 HAP1 FKBP10 LAMTOR5 CXCL12 KCNK16 KRT36 ALDH6A1 ERO1B EIF2B2 KCNA10 TMED10 KIF6 KRT10 RYR2 KRT28 NCOA4 SMARCE1 DAAM2 TOR1AIP1 NEK9 KRTAP3-1 AREL1 SYNDIG1L TMEM72 TOP2A KRT19 ASAP1 KRT33A KRTAP4-7 RGS6 ACBD6 ACYP1 FAM163A IL7 MRPS30 EDARADD STXBP6 KIF21A CCR7 LRRK2 KCNA2 KRTAP9-2 ACTN2 IGFBP4 MSH2 ABCD2 FBXO11 MTR FGF10 SLC18A1 KCNC4 MSH6 KRT9 CNTN1 ACLY GAST BBOF1 ISCA2 KRT14 RBM15 DNAH8 KRTAP17-1 KRT31 RASSF4 GSDMC CD53 KLHL10 GLP1R ODAD4 GPR137B KRT40 CEP350 LZTS1 CHIC2 SLC6A17 TOR1AIP2 KRT12 PDZRN4 TIMM23 ZC2HC1C LTBP2 CNTLN SH3GL2 PROX2 VRTN PKIA GSX2 PARG NT5C3B KRT25 NPHS2 SAYSD1 MLH3 ADAMTSL1 YLPM1 TDRD5 KLHL11 TNS4 KRT20 MARCHF8 KRT24 ALOX5 PGF NID1 SLC16A4 FCF1 KRT222 ATP6V1B2 MSMB SOAT1 KRT16 CYRIB OR13A1 LGALS8 P3H4 LRIF1

Column: Table14.xlsx-Sheet1-Unnamed_17
Genes (107): DAAM2 SOAT1 KRT17 NEK9 RYR2 KRT32 LHX4 TOP2A LTBP2 KCNK16 KRT222 LRIF1 KCNA2 TMED10 KRTAP3-1 CYRIB CXCL12 TDRD5 SLC6A17 VRTN CNTLN KRT31 KCNK5 KRT39 KIF21A KRTAP16-1 KRT27 STXBP6 KRT20 KRT40 KRT24 KRT19 FCF1 KRT36 ERO1B KRT12 KRT33A KRT10 PROX2 GPR137B FBXO11 KLHL10 LGALS8 KRT15 KRT37 NID1 SH3GL2 SMARCE1 CD53 KCNC4 ALDH6A1 KCNK12 P3H4 HAP1 CEP350 TOR1AIP1 KRTAP9-2 NPC2 ADAMTSL1 TOR1AIP2 ABCD4 KRT25 ODAD4 YLPM1 MSH2 ABCD2 EIF2B2 KCNA10 IL7 RPS6KL1 LAMTOR5 KIF6 ACTN2 NPHS2 KRT16 CCR7 CNTN1 FGF10 MLH3 ATP6V1B2 RBM15 KRTAP3-3 EPCAM ISCA2 GSX2 PROK1 IGFBP4 QSOX1 JUP HEATR1 KCNA3 KCNK17 FKBP10 DNAH8 KRT9 LZTS1 SIPA1L1 MSH6 KRT28 KRT14 KRTAP4-7 KRT23 PDGFRA LRRK2 MRPS30 ALOX5 ASAP1

Column: Table3.xlsx-Sheet_1-Unnamed_9
Genes (469): SLC67A2 EHBP1 TMEM234 HK2 LRRK2 SPMIP9 FGF10 ANTXR1 NPHS2 GCC2 TGFA PRKCE MAEL MTA3 RAB20 USP39 RBBP4 EPCAM QSOX1 XPO1 PNPT1 CD53 HPCA LGALSL SERTAD2 EIF2AK2 PCGF1 DHX57 TMEM54 LIMS1 TMEM150A PAX8 RHOQ FBXO48 ERLEC1 MIF4GD CYP26B1 RPS27A MSC YPEL5 PAIP1 CDC42EP3 IQCC REG3G RMND5A IL38 NHERF1 PDGFRA TLX2 HMX3 NAXD VAMP5 REDIC1 FBXO11 LBH RTKN PELI1 ASPRV1 CD8B SULT1C3 SUCLG1 ZBTB8B ACYP2 ARHGAP25 KCTD2 GPA33 RPIA TEX261 KCNA3 FBP2 ITGB4 NRXN1 IL1B TMEM178A TMEM182 PAIP2B SULT1C2 TTL RMDN2 DUSP11 CDKL4 FAM167B DQX1 TIMCC REG3A BCL11A TACR1 MSH6 CD8A SIPA1L1 USP34 PPP4R3B DYNC2LI1 RNF19B KRCC1 NDUFAF7 PSD4 RGS6 ANXA4 ARMC7 PTCD3 FBXO41 YARS1 CNTN1 UNC13D SULT1C4 BUB3 MOGS ANKRD53 LHCGR SYNC SLC30A6 VAMP8 RETSAT OTOP3 CEPT1 SLC25A19 FABP1 PREPL SOAT1 NCK2 CLEC4F FSHR YIPF4 GCFC2 JPT1 ELMOD3 HTRA2 GALNT14 SPRED2 FOXN2 TRIM62 PSTK SFTPB CNRIP1 MAP4K3 RBM15 EGR4 FANCL CCDC28B SLC10A6 PLEKHH2 CHIC2 TSLIG1 MRPL58 SNRPG NUP85 CCDC138 NIM1K IL18RAP BIRC6 COMMD1 ATOH8 COL4A2 IL18R1 SRBD1 KDM3A LLGL2 TCF7L1 ATP6V1B1 MORN2 RAB37 STPG4 WDR54 CEP350 CLDN12 WBP2 GSX2 EML6 GGCX REL ADD2 CD300E ACBD6 PPP1R21 SOWAHC SEPTIN10 NLRC4 NT5C THUMPD2 ATP6V1E2 MDFIC2 MRPS9 ANKRD10 POGK CCL28 ATL2 TMEM94 PIGF KCNA10 DRAM2 SLC9A4 KCNC4 GRB2 LCK C1D SUMO2 PRADC1 IL1RN PEX13 COL4A1 ATP5PD PAPOLG SPTBN1 CTSL TMEM17 STRN STAMBP GALM LOXL3 PNO1 SRSF7 REEP1 HNRNPLL ELAVL4 CRIM1 GRIN2C FADS6 IL33R TOR1AIP1 SMYD5 TIA1 ALMS1 GEMIN5 CCT4 AK2 CEBPZOS TSLIG3A VPS54 SLC20A1 RNF181 SLC38A12 TADA1 APLF NAGK AXDND1 IMMT LRRTM4 SLC8A1 MITF ABCG5 IRS2 SEMA4F ABCD2 RECQL5 TSSK3 FOXI3 SIX2 NHSL3 LCLAT1 UGP2 NNT EML4 GSDMC MEMO1 ZBTB35 DGUOK ACTG2 VRK2 ASB3 KCMF1 CAPG SLC16A5 DCDC2B PPM1B IL36R EVA1A SMIM5 KCNA2 PSME4 MRPL35 MDH1 HID1 TSEN54 SHOX MRPL19 FIGLA ERLN MTMR9 FBP1 IL36RN OXER1 SH2D6 CEBPZ EYA1 LHX4 CDR2L SPR ECRG4 USH1G FDXR ZFP36L2 CCT7 EIF3I PROK1 ING1 TMSB10 CD207 ARHGEF33 NOTO SRD5A2 HAAO TEX29 SLC9A2 RAB1A CCDC142 DYSF TRPA1 ST6GAL2 PRKD3 QPCT ACTR2 B3GNT2 GMCL1 AOPEP HMGCS1 GKN2 CTNNA2 SANBR OTX1 COX7A2L KCNB2 CHMP3 SOS1 H3-3B POLR1A TET3 HMX2 CAMKMT IL37 GGA3 PROKR1 EHD3 MARCKSL1 ILDR2 CEP68 CARS2 CYRIB RASGRP3 LRPPRC BMP10 FAM163A SMYD1 ASAP1 RTN4 PKDCC FHL2 GPR26 DAPK1 CALM2 MTHFD2 PUS10 HDAC1 POU3F3 CHCHD5 ALK POLR1B FEZ2 PCYOX1 TPRKB SLC3A1 LRIF1 FAM229A CAPN14 CCDC88A MRPL22 IL36A WDPCP KCNG3 UXS1 MEIS1 ZBTB8A CAPN13 CASKIN2 RAB11FIP5 TTC27 SFXN5 DNAAF10 KCNK12 CLHC1 MXD1 ST3GAL5 EIF2AK3 ETAA1 SOCS5 CHAC2 ZNF638 GPATCH11 SAP30BP BSDC1 MSH2 GKN1 M1AP LRRTM1 TTC7A AUP1 MCFD2 AAK1 DNAH6 CCDC85A SIX3 S100PBP SH3RF3 LBX2 MTIF2 PLEK STON1 DOK1 SLC1A4 EPAS1 IKZF5 PPP3R1 SPAST PDZRN4 BOLA3 NAT9 TGFBRAP1 ABCG8 IL36G TOR1AIP2 CFAP36 SLC6A17 GFPT1 UNK VIT FAM161A MAT2A TDRD5 TMEM267 SLC16A4 HEATR5B SLC2A13 GTF2A1L XDH ARHGEF7 RANBP2 LAMTOR5 RNF103 NFU1 VAX2 MOB1A POLE4 EXOC6B TMEM247 LTBP1 AZIN2 SULT6B1 EFEMP1 MRPS7 DCTN1 SLC5A7 FNDC5 GPR75 THADA INO80B ACADSB CYP1B1 EDAR PCBP1 SLC4A5 OTOP2 GALK1 THNSL2 DPY30 AFTPH WBP1 MRPL53 EMX1 CRIPT

Column: Table3.xlsx-Sheet1-Unnamed_17
Genes (285): ASPRV1 MXD1 PSME4 SPTBN1 EIF3I EFEMP1 ACADSB NFU1 CARS2 RTN4 PELI1 CYRIB FBXO48 NOTO RPIA LRIF1 POGK RAB1A ALK KDM3A MTIF2 YARS1 SIX3 THUMPD2 DAPK1 ST6GAL2 MRPL35 MTMR9 GRB2 SHOX COX7A2L ABCD2 OTX1 ILDR2 SOS1 IL36RN MSC FSHR CAMKMT NCK2 HMX2 CHAC2 DUSP11 KCNA10 TIA1 TGFBRAP1 MRPS7 AUP1 THNSL2 TTL IL33R TPRKB AAK1 FBP2 LOXL3 GRIN2C BCL11A NIM1K VAMP8 ST3GAL5 HAAO FBXO11 IRS2 WBP2 LRRK2 TSEN54 UGP2 ERLEC1 TSLIG1 PEX13 NAXD NNT SFTPB CTSL MRPS9 PNPT1 FOXN2 PTCD3 HTRA2 PAPOLG USP34 POLR1B GALNT14 GTF2A1L LHX4 SAP30BP GALK1 RMND5A ACTR2 PKDCC TCF7L1 B3GNT2 BMP10 KCNC4 NDUFAF7 CCDC88A STPG4 GEMIN5 CAPN14 ANXA4 ZBTB8A DRAM2 GMCL1 COMMD1 IL1B PLEK PIGF FDXR KCNA2 ZBTB35 RBM15 HDAC1 SULT1C2 ZFP36L2 TSLIG3A MEIS1 AZIN2 SLC5A7 MOGS NHERF1 FADS6 SERTAD2 VRK2 FEZ2 RETSAT MOB1A GFPT1 PRKCE ECRG4 RANBP2 CEPT1 CAPN13 TRIM62 FIGLA PPM1B TGFA WDPCP ATP6V1B1 PAIP2B GALM EIF2AK2 SULT1C3 SPR APLF VAX2 ATP5PD EYA1 PDGFRA HMX3 IL36R TLX2 POU3F3 SNRPG AOPEP ZNF638 SLC25A19 KCNB2 CNTN1 LBH ING1 ITGB4 XPO1 EIF2AK3 LAMTOR5 MAP4K3 EGR4 GGA3 PCBP1 XDH GGCX RBBP4 RHOQ ETAA1 LIMS1 IL37 PPP3R1 UXS1 CCT7 IL36G POLE4 RNF181 MRPL22 SMYD1 SPAST IL1RN EPCAM MIF4GD REL FGF10 KCTD2 SUCLG1 FOXI3 LRPPRC MRPL19 KCNA3 SULT6B1 IL18R1 COL4A2 SPRED2 SUMO2 PCYOX1 GCFC2 MSH2 GSX2 LTBP1 THADA ELAVL4 CCT4 TET3 USH1G USP39 NLRC4 RNF19B SMYD5 EPAS1 RPS27A LCK NAGK MAEL MITF HK2 MTHFD2 TSSK3 AK2 TTC7A EXOC6B CYP1B1 SLC3A1 CEBPZ SLC4A5 SOCS5 ASB3 C1D IL38 ZBTB8B PREPL KCNG3 IL36A RECQL5 PCGF1 FBP1 EHD3 CDKL4 PAX8 CYP26B1 SIX2 QSOX1 LBX2 HMGCS1 TMEM150A LHCGR MTA3 PRKD3 ACTG2 PUS10 INO80B SLC2A13 HNRNPLL STAMBP VPS54 IKZF5 FANCL UNK SH3RF3 LCLAT1 MAT2A MRPL58 SRBD1 EMX1 SRSF7 POLR1A PPP4R3B EDAR PAIP1 ATOH8 RNF103 MDH1 NT5C DGUOK SRD5A2 CHMP3 VAMP5 SOAT1 TDRD5 MSH6

Column: Table9.xlsx-Sheet_1-Unnamed_9
Genes (109): RP9 BMPER ADAMTSL1 LIN7C LY96 TOE1 METTL24 SH3GL2 CCDC163 MAPK6 KBTBD2 TMOD3 CDK19 KIT TBC1D8 TMOD2 STAU2 MDGA1 RPS8 CHD2 EIF2B3 FIBIN GLO1 MYO5A GSX2 SIPA1L1 NUF2 CDC40 SAYSD1 RAP2B WASF1 P2RY1 SCG3 IL7 PDE1C FAM174B MMACHC HECTD3 PKIA ST8SIA2 RFX8 DDO TESK2 RNF149 TMEM70 HIVEP2 KIF2C CNOT11 MUTYH FGF10 CREG2 AIG1 PRDX1 LSM5 RGMA ZFAND3 GLP1R CNTLN KCNK5 AKR1A1 CCDC34 RGS5 AVL9 LRRC8B ZNF326 ST6GALNAC3 RDH10 ELOC DYNLT4 LIPI LRRC8D FKBP9 LRRC8C BEST4 BBOX1 SLC22A16 BBS9 ST6GALNAC5 ARMH1 BTBD19 PTCH2 RBM11 RPL31 NT5C3A GDAP1 DNAH8 RNF220 BDNF HPDL UROD LYSMD2 PIGK MRPS30 GNB5 PLK3 PDGFRA JPH1 PCNX1 ZSWIM5 UBE2W LGR4 LEO1 BTBD9 TMEM53 DMXL2 NPAS2 MYO5C CHIC2 ROBO2

Column: Table9.xlsx-Sheet1-Unnamed_17
Genes (6): RP9 LRRC8C LSM5 LRRC8D CDC40 LRRC8B

Column: Table15.xlsx-Sheet_1-Unnamed_9
Genes (183): KRT14 AARSD1 ASAP1 EZH1 YLPM1 RUNDC1 CHIC2 ATP6V1B2 MSH2 AOC2 FAM163A JUP MLX GSDMC KRTAP16-1 RARB HCRT PKIA KCNC4 LRIF1 TOR1AIP1 KRT36 DNAH8 KRT19 KLHL11 MRPS30 NAGLU EPCAM SOAT1 STAT5B FBXO11 LIN52 SAYSD1 DNAJC7 TMED10 RPL27 RBM15 CNTN1 HAP1 RPS6KL1 VAT1 KRT37 ALDH6A1 LAMTOR5 PSMC3IP NGLY1 BRCA1 ATP6V0A1 G6PC1 BBOF1 ODAD4 HSPB9 MTR LTBP2 DHX58 IL7 NID1 HEATR1 STAT5A CAVIN1 KRTAP17-1 BTBD9 KRT33A KRT9 LHX4 CCR10 SLC18A1 NPC2 MLH3 ARL4D CEP350 EIF1 CD53 P3H4 SIPA1L1 EFR3A AREL1 ACBD6 KAT2A TUBG1 IFI35 CNTD1 GSX2 OXSM STAT3 PDGFRA KRT15 EDARADD FBP2 KLHL10 LZTS1 PSME3 ADAMTSL1 ADCY8 PLEKHH3 PROK1 KCNK17 FKBP10 ZC2HC1C KRT32 NT5C3B KCNA3 NBR1 QSOX1 AOC3 GHDC PROX2 KRT31 TOR1AIP2 TOP2B ACYP1 MSH6 RYR2 VPS25 KCNK16 OC90 TUBG2 EIF2B2 KCNK12 WNK4 KRT17 RND2 CNTNAP1 ELAVL4 ETV4 FBP1 BECN1 PGF HHLA1 SLC16A4 FGF10 DHX8 CEPT1 NPHS2 HSD17B1 VRTN TMEM106A STXBP6 KCNA2 NKIRAS2 NEK9 GPR137B RAMP2 VSX2 KRTAP9-2 ABCD4 PDZRN4 ISCA2 CNTLN GLO1 DLST GLP1R KIF6 ZFAND3 ACTN2 KRT16 CNP RETREG3 TDRD5 COASY CTSL AOPEP DAPK1 ACLY GAST RGS6 KCNA10 COA3 CYRIB KCNQ3 ERO1B RAB5C DRAM2 LGALS8 KCNH4 ZNF385C SLC6A17 FCF1 MDGA1 AXDND1 SYNDIG1L KCNK5 SH3GL2

Column: Table15.xlsx-Sheet2-Unnamed_17
Genes (164): TUBG2 LRIF1 PLEKHH3 ZFAND3 KRT32 DHX8 FKBP10 SIPA1L1 PSMC3IP KCNA2 EPCAM SOAT1 RETREG3 PSME3 RAMP2 KRTAP16-1 LIN52 KCNA3 KRT19 SLC18A1 LAMTOR5 DNAH8 ADAMTSL1 AXDND1 ADCY8 HCRT AARSD1 OC90 VRTN NAGLU SAYSD1 PROX2 ZNF385C RGS6 BRCA1 CHIC2 KIF6 VSX2 KRT16 JUP ETV4 EIF1 RPL27 ODAD4 FGF10 CNTLN VAT1 AREL1 MLH3 LHX4 TMED10 ARL4D NEK9 AOPEP DHX58 MTR ALDH6A1 NT5C3B SH3GL2 KRT14 G6PC1 ABCD4 WNK4 KCNK17 TOR1AIP1 MSH6 NPC2 TUBG1 STAT5A P3H4 RAB5C ASAP1 NKIRAS2 KCNA10 HSD17B1 COA3 HEATR1 CNTD1 RND2 FBP1 RBM15 IFI35 ACBD6 GSX2 SYNDIG1L STAT5B FCF1 RPS6KL1 KRT9 SLC6A17 DAPK1 NBR1 CYRIB KAT2A KCNH4 KCNK12 CNTN1 CAVIN1 ELAVL4 FBP2 DLST TOR1AIP2 CEP350 CD53 RARB STXBP6 KCNQ3 LZTS1 PDGFRA KCNK16 YLPM1 FBXO11 MRPS30 LTBP2 GPR137B CTSL PKIA LGALS8 KRT33A ATP6V0A1 GHDC DNAJC7 CEPT1 CNP VPS25 MDGA1 CNTNAP1 RYR2 KRT31 ERO1B KRT17 KRTAP9-2 KRT15 ISCA2 EIF2B2 DRAM2 KCNC4 COASY CCR10 ACTN2 AOC2 MLX EFR3A TOP2B BECN1 NGLY1 KLHL10 KRT36 TDRD5 STAT3 NPHS2 HSPB9 KCNK5 MSH2 HAP1 KRT37 BTBD9 AOC3 NID1 OXSM ATP6V1B2 ACLY EZH1 QSOX1

Column: Table15.xlsx-Sheet1-Unnamed_9
Genes (187): EIF1 AOC3 SOAT1 LRIT1 EDARADD VPS25 ALDH6A1 DLST KLHL10 LRRK2 SIPA1L1 KRT17 HEATR1 TOR1AIP2 KRT14 KRT36 RARB KCNK12 CDHR1 WNK4 NPC2 OXSM RPS6KL1 PDGFRA HSPB9 CNTNAP1 LAMTOR5 CD53 IL7 VRTN RETREG3 HHLA1 RAMP2 LIN52 KIF21A SH3GL2 KIF6 TMED10 STAT3 MSH6 ABCD2 TOR1AIP1 MOCS1 TOP2B FAM163A KCNC4 CAVIN1 KCNA3 ACTN2 KRT37 GSDMC RBM15 DNAJC7 ZNF385C HSD17B1 ZC2HC1C SLC2A13 CCR10 CEP350 KCNA2 YLPM1 ACLY MTR PSME3 ODAD4 KRT32 MRPS30 KRTAP17-1 KCNK16 DNAH8 KRT33A LRIT2 CNP AXDND1 ISCA2 DHX58 PKIA FKBP10 RUNDC1 PROX2 DAAM2 P3H4 TUBG1 ATP6V0A1 CNTN1 ADAMTSL1 DRAM2 KCNK5 G6PC1 JUP ENTPD5 ACBD6 KRT15 CNTLN KRTAP9-2 REDIC1 GHITM EZH1 NGLY1 PDZRN4 MLX RAB5C RND2 NPHS2 CYRIB OC90 SLC6A17 HIVEP2 PLEKHH3 NAGLU NKIRAS2 RGS6 LTBP2 ETV4 KRT31 PROK1 CNTD1 STAT5B KCNH4 BECN1 FBXO11 NEK9 FGF10 LHX4 MLH3 KRTAP16-1 GHDC EFR3A VSX2 AOC2 KCNQ3 FCF1 KLHL11 IFI35 GPR137B TDRD5 STAT5A SAYSD1 SYNDIG1L ERO1B NT5C3B GAST ARL4D NBR1 AIG1 EPCAM ASAP1 GLP1R KCNA10 HCRT MSH2 STXBP6 KCNK17 RGR QSOX1 COA3 CHIC2 KRT9 HAP1 ADCY8 COASY CCSER2 LRIF1 BRCA1 PSMC3IP NID1 ACYP1 RPL27 CEPT1 ABCD4 TUBG2 TMEM106A DHX8 KAT2A BBOF1 LGALS8 RYR2 EIF2B2 PGF VAT1 KRT19 AREL1 SLC16A4 AARSD1 GSX2 GPR15LG KRT16

Column: Table15.xlsx-Sheet3-Unnamed_17
Genes (163): FBXO11 DHX58 HIVEP2 ADCY8 KCNC4 KRT36 DHX8 COASY RETREG3 NAGLU KRT31 KCNK5 MRPS30 CNTD1 RND2 CNTN1 COA3 TUBG2 KCNA2 KIF6 ABCD4 MSH2 EIF1 ATP6V0A1 RGS6 KRT33A NBR1 EPCAM MTR KRT14 EIF2B2 CAVIN1 PDGFRA CD53 NEK9 DNAH8 PSMC3IP KRTAP16-1 PLEKHH3 KRT32 RAMP2 BRCA1 ENTPD5 TDRD5 SH3GL2 KIF21A VSX2 ETV4 KCNK12 DRAM2 KRT17 KCNH4 LTBP2 ASAP1 DAAM2 GHITM HEATR1 NID1 TOP2B SLC2A13 RAB5C NPC2 RYR2 MOCS1 KAT2A RARB KCNK16 KRT19 STAT5A LGALS8 LRRK2 FKBP10 AOC3 RPL27 CYRIB HAP1 NPHS2 CEP350 FGF10 SYNDIG1L CHIC2 SAYSD1 NGLY1 KCNA3 KRTAP9-2 G6PC1 P3H4 KCNQ3 TUBG1 LAMTOR5 SLC6A17 DNAJC7 AARSD1 ZNF385C HSPB9 CDHR1 CNP HSD17B1 MSH6 ODAD4 STAT5B RPS6KL1 STAT3 TMED10 AOC2 PROX2 KRT37 RBM15 KLHL10 KRT9 GPR137B ERO1B CCR10 ADAMTSL1 GHDC DLST CCSER2 CNTNAP1 VAT1 ACLY MLH3 LIN52 CNTLN HCRT ACTN2 NKIRAS2 STXBP6 TOR1AIP2 WNK4 JUP FCF1 KCNA10 KRT16 ARL4D NT5C3B QSOX1 SOAT1 GSX2 ISCA2 SIPA1L1 AXDND1 YLPM1 AREL1 OC90 CEPT1 LHX4 BECN1 EFR3A PSME3 ACBD6 IFI35 MLX LRIF1 PKIA ABCD2 OXSM ALDH6A1 TOR1AIP1 EZH1 KCNK17 VPS25 KRT15 VRTN

Column: Table6.xlsx-Sheet_1-Unnamed_9
Genes (209): ANHX ACKR5 CS CTDSP2 RDH16 R3HDM2 LIN28A STAT2 APOF TBK1 IRAK3 SPRYD4 P2RX2 TTC1 ZDHHC18 ARID1A THEMIS2 ANKLE2 CNKSR1 LRP1 RAB5B CEP85 SFN HSD17B6 CATSPER4 AGAP2 LEMD3 STK39 GPN2 TRNP1 KDF1 SELENON CHFR GRM7 NR0B2 FAM110B IFI6 SPATC1L ZNF891 GNS GPATCH3 FREM2 GDF11 STOML3 SHMT2 CCNJL GALNT9 DNAJC14 LLPH TSFM EEF1AKMT3 TENT5B LHFPL6 PTGES3 MTFR1L TSPAN31 PCNT ERBB3 UBXN11 TMBIM4 HMGA2 NXPH4 CD52 INHBE YBEY RASSF3 ARHGAP9 FBRSL1 CRYBG2 FANCC WIF1 NACA TECRL ADRA1B WDTC1 ZNF268 BPNT2 TIMELESS PDIK1L GRIP1 SDR16C5 B4GALNT1 PIGV SH3BGRL3 FAM110D COXFA4L2 SYTL1 MSRB3 PPP1R8 MARCHF9 DTX3 CD63 RBMS2 RNF41 S100B UFM1 COL6A1 ZNF140 FABP6 MBD3L1 SLC9A1 ANKRD52 ZNF593 OR10P1 RPA2 PXMP2 DHDDS PAQR7 DDIT3 LSS TBC1D30 GLS2 PROSER1 FARS2 PIP4K2C NAB2 ZNF10 HMGN2 MBD6 RPS26 C1orf232 SLC39A5 PWWP2A ZNF683 MIP BAZ2A RDH5 NRN1 ZC3H10 XPOT ATP23 ITGA7 PYM1 COL6A2 DIP2A F13A1 CYP27B1 BLOC1S1 SLC30A2 TMT1B MCM3AP B3GALT1 STAT6 EXTL1 IKZF4 WASF2 PAFAH2 PRIM1 PRMT2 OR6C4 STX12 FTCD SDR9C7 METTL1 NUDC PTCH1 DCTN2 PGAM5 AHDC1 TAC3 DGKA GLI1 ERCC6L2 CNPY2 PENK PMEL ATP5F1B FGR NABP2 TMTC2 STMN1 FAM135B CD164L2 ORMDL2 MAP3K6 ESYT1 MMP19 PAN2 MAN1C1 OS9 TMEM222 FAM76A NHLRC3 ARHGEF25 CDK2 KIF5A SUOX ZBTB39 GOLGA3 IL23A TRIM63 LRCOL1 COQ10A POLE STAC3 SMARCC2 MYL6B INHBC MARS1 MYO1A CDK4 GPR3 SARNP RPS6KA1 AVIL HELB MYL6 PA2G4 NEMP1

Column: Table6.xlsx-Sheet1-Unnamed_17
Genes (7): SDR16C5 DHDDS RDH16 HSD17B6 RDH5 LSS SDR9C7

Column: Table11.xlsx-Sheet_1-Unnamed_9
Genes (115): MYF5 OR13F1 ACTN2 ENTPD5 TNFSF8 OR2L2 GLO1 SERP1 CCDC34 SIAH2 VSX2 OR11L1 ZNF410 OTOGL MTR ZKSCAN2 OR2G3 KCNK5 EIF2A GSX2 OR13C2 SERPINA10 SAYSD1 PTGR2 P2RY13 ATG5 BDNF P2RY12 OR2W3 TRIM58 OR6F1 PPP4R4 BBOF1 LIN52 RYR2 ATP6V1G1 OR13C8 OTUB2 PPP1R12A AKNA NPC2 IFI27L2 WHRN MINDY4B DDX24 ERICH6 FAM181A MYF6 SLC44A1 OR2L3 CHIC2 ALDH6A1 ABCD4 PTPRQ PNMA1 OR2L13 ARHGAP17 LGALS8 LTBP2 SERPINA6 GPR137B SYNDIG1L ASB2 STXBP6 EDARADD ISCA2 AREL1 ZFAND3 TNFSF15 CRYBG1 LIN7C MDGA1 PCNX1 MED12L COQ6 GCSAML BTBD9 GLP1R LIN7A TMEM268 PRDM1 LCMT1 P2RY14 CCDC197 OR2M4 HEATR1 NIPSNAP3A DNAL1 NID1 BBOX1 IFI27 ORM1 COL27A1 SELENOT TSC22D2 OR2C3 PDGFRA TLE1 FIBIN ERO1B TNRC6A GPR87 SERPINA1 FAM161B LGR4 AQP8 CLRN1 MIDEAS DNAH8 GPR171 SLC5A11 SIPA1L1 KIT ABCA1 VRTN

Column: Table11.xlsx-Sheet1-Unnamed_17
Genes (93): OR13F1 MDGA1 TMEM268 CHIC2 VRTN OR13C2 AKNA ACTN2 TNRC6A WHRN MYF5 OR13C8 TNFSF15 COQ6 OTOGL SIPA1L1 BTBD9 AREL1 OR2G3 SELENOT TRIM58 ERO1B ASB2 IFI27 SIAH2 AQP8 LGR4 SERP1 OR2C3 OR6F1 LCMT1 MYF6 OR11L1 TNFSF8 RYR2 MED12L CCDC34 PRDM1 PDGFRA FIBIN STXBP6 OR2L13 LIN7A KCNK5 OR2L2 GPR137B P2RY13 TSC22D2 NPC2 ZKSCAN2 ARHGAP17 VSX2 EDARADD MIDEAS PCNX1 PPP1R12A PPP4R4 CLRN1 ORM1 SLC5A11 OTUB2 SLC44A1 TLE1 COL27A1 KIT PTPRQ SYNDIG1L OR2L3 ATG5 ATP6V1G1 EIF2A ABCD4 LTBP2 OR2M4 P2RY14 LIN7C SERPINA10 HEATR1 NID1 GPR171 OR2W3 BDNF GSX2 IFI27L2 LIN52 ZNF410 GPR87 GLP1R GCSAML ENTPD5 LGALS8 ABCA1 P2RY12

Column: Table4.xlsx-Sheet_1-Unnamed_9
Genes (99): NUDT16L1 SUCLG2 TTPA ATOH8 ZNF500 TIAL1 NOX4 TRIM64 FAM107B NKAIN3 SH2D6 KDR REEP1 POLR1A ALK TRAM1L1 CAPG PTCD3 BTBD8 GGH CRYBG1 SLC25A26 TMEM150A CREG1 LBH TRIM77 MTF2 MAT2A POU2F1 GLMN GPA33 KBTBD8 CCNT2 NRG3 ST3GAL5 UBALD1 NAGPA CHD7 MPZL1 C16orf96 NMRAL1 GGCX ANKS3 DNAAF8 PABPC4L ATG5 KIT KCMF1 PRDM1 RCSD1 EEF2KMT ROGDI MGRN1 YTHDF3 RETSAT MRPL35 IMMT DNAJA3 SFTPB TAFA1 DIPK1A CLVS1 ASPH LRIG1 VAMP8 RPAP2 SEC23IP SEPTIN12 MGAT5 SEC14L5 GFI1 CORO7 MCMBP PLPP4 INPP5F TCF7L1 PPL YPEL5 VAMP5 VASN ACMSD CDIP1 STYXL2 EPHX4 BAG3 HMOX2 CHORDC1 CD247 EVI5 RNF181 TMEM163 RPL5 GLYR1 USP39 NAALAD2 FRMD4A ALG1 UBN1 ELMOD3

Column: Table4.xlsx-Sheet1-Unnamed_17
Genes (76): MRPL35 ST3GAL5 RCSD1 KIT CDIP1 SEC14L5 VAMP5 KDR CORO7 BTBD8 ASPH PTCD3 DNAAF8 SUCLG2 UBN1 PRDM1 VAMP8 NMRAL1 DNAJA3 CD247 POU2F1 REEP1 ANKS3 MCMBP TRIM64 SEPTIN12 GLMN CREG1 RPL5 ATG5 CLVS1 MAT2A GLYR1 PPL YTHDF3 ELMOD3 NUDT16L1 ALG1 SEC23IP CCNT2 GGCX RNF181 EEF2KMT TAFA1 VASN TCF7L1 NAGPA TTPA CHD7 MGAT5 CHORDC1 MGRN1 RETSAT CAPG NOX4 TMEM163 IMMT USP39 TRIM77 SFTPB ROGDI BAG3 ACMSD STYXL2 RPAP2 PABPC4L TIAL1 MTF2 INPP5F ZNF500 ATOH8 GFI1 POLR1A KCMF1 FRMD4A KBTBD8

Column: Table1.xlsx-Sheet_1-Unnamed_9
Genes (106): GRM8 ZC2HC1C HEATR1 RASL11B SOX11 SCFD2 STEAP3 YIPF5 INSIG2 PPP4R4 AREL1 TAF9 ISCA2 RYR2 IL7 DDX24 AK6 ING3 CENPH SERPINA12 EN1 COQ6 AIG1 MLH3 RAD17 NAIP NPC2 LTBP2 CCDC125 SERPINA11 USP46 LIN7A SERF1A GSDMC ASAP1 CCDC93 MYF6 DLST DCUN1D4 FCF1 CWH43 HIVEP2 KCND2 ABCD4 CHIC2 SEC16B SERPINA1 IFI27 ALDH6A1 LRRC66 KCTD16 DBI CARTPT LGALS8 GSX2 ENTPD5 ERO1B MTR NID1 MARVELD2 SERPINA5 ACTN2 YLPM1 BBOF1 SIPA1L1 MARCO OCLN VRTN SERPINA10 EDARADD PTPRQ MCCC2 SPATA18 PPP1R12A CDK7 PROX2 VSX2 BDP1 PGF RPS6KL1 DDX18 MYF5 NEK9 CCNB1 EIF2B2 OTOGL STXBP6 GPR137B CYRIB RGS6 OTUB2 C1QL2 ACYP1 SERPINA6 SMN2 CPED1 GTF2H2 PKIA SLC30A5 PDGFRA TLE1 SGCB SYNDIG1L TSPAN12 IFI27L2 LIN52

Column: Table1.xlsx-Sheet1-Unnamed_17
Genes (19): CARTPT PGF SERPINA5 ASAP1 PKIA CCNB1 EIF2B2 IL7 PPP1R12A SERPINA10 SERPINA6 SERPINA1 NEK9 SERPINA11 SERPINA12 RGS6 PPP4R4 SIPA1L1 NAIP

Column: Table10.xlsx-Sheet_1-Unnamed_9
Genes (129): MRPS30 DNAH8 ISCA2 PCNX1 CLRN1 ALDH6A1 OR2M4 ATG5 GPR171 EIF2A MED12L SLC18A1 ABCD4 OR2G3 ERICH6 CHRNA6 OR2W3 CRYBG1 HEATR1 SH2D4A GPR87 MYF6 POMK VSX2 HOOK3 FNTA EPHX4 ZNF410 BTBD8 ZFAND3 GLP1R PHYKPL LIN52 GLMN CCDC170 AKNA MTHFD1L KIT KCNK5 GPR137B MINDY4B EVI5 ACTN2 SELENOT GCSAML GFI1 ATP6V1G1 ERO1B RPL5 THAP1 RYR2 PLEKHG1 MYF5 BTBD9 DIPK1A GSX2 SERP1 ATP6V1B2 OR2L13 OR2C3 ENTPD5 PNMA1 LZTS1 LIN7A DCPH1 INTS10 OR11L1 SIPA1L1 DOCK10 OR2L3 MIDEAS TRIM58 HNRNPAB AKAP12 PTPRQ OR6F1 TSC22D2 TNFSF8 HGSNAT CHRNB3 RPAP2 TMEM268 BRDT VRTN TMED9 SYNDIG1L MDGA1 COQ6 RNF170 CHIC2 LGALS8 EDARADD GLO1 CLK4 ORM1 NPC2 PPP1R12A PRDM1 PROP1 P2RY13 CSGALNACT1 OR2L2 RMND5B ZBTB2 COL27A1 FGF10 DNAL1 B4GALT7 WHRN BBOF1 OTOGL TNFSF15 ZNF354A MTR PDGFRA P2RY14 AREL1 P2RY12 NHP2 N4BP3 STXBP6 NYAP2 SIAH2 COL23A1 SAYSD1 LTBP2 RMND1 FAM161B PTGR2

Column: Table10.xlsx-Sheet1-Unnamed_17
Genes (59): OR2C3 CSGALNACT1 OR2W3 MDGA1 LZTS1 OR2M4 PTPRQ PDGFRA GSX2 VSX2 GPR171 HOOK3 ACTN2 FGF10 P2RY13 MYF5 BTBD9 COL27A1 SIAH2 ATG5 PROP1 GLP1R CLRN1 POMK WHRN AKNA GFI1 OR2L13 DOCK10 CHRNA6 RPAP2 ZBTB2 P2RY14 RYR2 SERP1 OR2L3 PPP1R12A OR11L1 P2RY12 MTHFD1L OR6F1 TNFSF8 CHRNB3 LGALS8 OR2G3 OR2L2 GLMN SELENOT PRDM1 NYAP2 AKAP12 ABCD4 ATP6V1G1 KIT MYF6 GPR87 GPR137B SIPA1L1 BRDT

Column: Table12.xlsx-Sheet_1-Unnamed_9
Genes (110): SPAG1 ANKRD46 ARHGAP18 DHODH GK2 IPO8 CRY1 POP4 ANTXR2 KCNJ5 SULF1 PAQR8 ZNF391 MYOD1 BARX2 RGS22 ZNF19 TLE7 PMFBP1 MTERF2 ZNF322 SERGEF NCOA2 DHX38 TAT RIC8B OTOG PRDM14 ARHGAP32 IL17A HMGN4 FLI1 ETS1 ABT1 H2AC14 H2BC15 SINHCAF SNX31 CHST4 AKAP7 PKD1L3 RSBN1L KCNC1 ABCC11 MARVELD3 ABCC12 HP TMEM244 USP18 EPB41L2 PRSS16 RNF19A TRAM2 SMLR1 BTN2A2 KCNJ1 AP1G1 LONP2 TMEM200A GPATCH2 SGK1 SLCO5A1 CSH2 MCM3 IL17F IST1 ZNF23 SF3A3 NUAK1 POLR2K ABTB3 HDGFL1 PKP2 PRL TMTC1 CARD10 CMTR2 SIAH1 CAPRIN2 EFHC1 TCP11L2 TXNL4B CALB2 L3MBTL3 PHLPP2 POLR3B H2BC11 BTN1A1 TMEM60 TCF21 FBXO43 ZFHX3 ZNF821 PHTF2 SLC2A12 N4BP1 CKAP4 PABPC1 MAGI2 SYT10 TBPL1 PRPF3 RFX4 SPATA17 SAMD3 USH1C ALG10 ATXN1L H1-5 TMEM263

Column: Table12.xlsx-Sheet1-Unnamed_17
Genes (88): SULF1 PHLPP2 PKD1L3 BARX2 BTN2A2 SGK1 H1-5 TCF21 IPO8 TMTC1 RGS22 H2BC15 ABCC11 NUAK1 SIAH1 HMGN4 RSBN1L L3MBTL3 RNF19A FBXO43 SYT10 DHX38 SNX31 BTN1A1 OTOG HP ANTXR2 PKP2 RFX4 CSH2 ABCC12 ZNF23 CALB2 H2AC14 IL17F KCNJ5 CARD10 MYOD1 PABPC1 POLR3B ZNF322 SPATA17 PAQR8 AKAP7 KCNJ1 MCM3 NCOA2 TBPL1 IST1 ETS1 ZNF19 ZNF391 EPB41L2 IL17A GK2 SAMD3 USH1C POLR2K POP4 SPAG1 PRL SERGEF ARHGAP32 MAGI2 RIC8B TLE7 LONP2 N4BP1 KCNC1 GPATCH2 ANKRD46 PRPF3 ATXN1L MTERF2 ZNF821 ABTB3 CRY1 SF3A3 CAPRIN2 H2BC11 FLI1 ABT1 AP1G1 ZFHX3 PRDM14 TAT EFHC1 SLCO5A1

Column: Table5.xlsx-Sheet_1-Unnamed_10
Genes (131): FOXI3 TIPE3 TRIM26 NKAIN3 CARTPT CCSER1 EIF2AK3 CXCR2 MARVELD2 XKR7 NDUFB2 MAN1A2 KIT PSD4 TRDN ASPH IL38 SLC27A2 NT5C1B RDH14 RPP21 BDP1 TENT5C CCNB1 STEAP3 MKRN1 CTNND2 SPMIP9 FAM227B DEFB123 ABCF1 DUSP15 CRYBG1 EN1 PRDM1 ADCK2 IL36A CA8 PPP1R11 NAIP TMEM178B CCM2L DEFB121 HM13 PRR3 CCDC93 ATP8B4 SERF1A REM1 MOG CCDC125 DDX18 DEFB119 DBI DEFB116 TRIM39 VTCN1 MRPS33 RAB2A USP50 PAX8 CHIC2 TRIM15 TTLL9 CENPH IL36RN TM9SF4 DENND2A RAB19 DEFB129 TRPM7 USP8 TRIM10 C1QL2 SMN2 SLC37A3 COX4I2 GTF2H2 RPIA DEFB127 ATG5 FABP7 TMEM37 MARCO GABBR1 TNS1 PKIB CLVS2 MCCC2 TRIM31 SCTR DTWD1 PLAGL2 TPX2 GABPB1 GNL1 IL1RN TAF9 AK6 SMPDL3A RAD17 LRFN5 HCK POFUT1 TRIM40 HDC SLC30A5 FOXS1 BRAF BCL2L1 GSX2 NOL4L MYLK2 PDGFRA RUFY4 ID1 OCLN AP4E1 DEFB115 INSIG2 DEFB124 ZFP57 ASXL1 CDK7 PDRG1 CHD7 SPPL2A PREP POLR1H RNF39 KIF3B

Column: Table5.xlsx-Sheet1-Unnamed_17
Genes (44): NAIP PRDM1 TRIM31 DEFB119 USP50 CARTPT HCK HM13 TRDN TRIM26 RAD17 IL36RN IL38 GTF2H2 DEFB116 CXCR2 SMPDL3A TRIM15 SPPL2A PDGFRA CHD7 LRFN5 IL1RN TRIM40 DEFB127 TM9SF4 ASXL1 KIT IL36A TRIM10 DEFB123 VTCN1 BCL2L1 C1QL2 DEFB121 TRIM39 INSIG2 MOG DEFB124 ATG5 BRAF EIF2AK3 DEFB115 GNL1

Column: Table13.xlsx-Sheet_1-Unnamed_9
Genes (206): HOXB7 KRTAP3-3 KRTAP16-1 SLC2A13 SRCIN1 CHIC2 PROK1 FBP1 SLC6A17 KRT16 CBX1 FGF10 PGF MLLT6 PCGF2 KCNC4 FAM135B FCF1 PDGFRA OR13A1 DAPK1 ACBD6 CEP350 MRPS30 LAMTOR5 COPZ2 P3H4 ABCD4 HOXB13 ARHGAP23 RASSF4 RGS20 TBX21 SMARCE1 ABCD2 NEK9 HOXB5 SLC18A1 KRT14 ZNF22 BBOF1 LZTS1 KRTAP3-1 GSDMC ATP6V1H KRT9 ACYP1 FBXO11 SNX11 VSX2 ENTPD5 KPNB1 SNF8 TOR1AIP1 NCOA4 LTBP2 OPRK1 ALDH6A1 MRPL45 LRRC46 HOXB9 IL7 PRR15L KRT28 LRRK2 CTSL TOP2A MLH3 EIF1 REDIC1 KRTAP17-1 YLPM1 ASAP1 GAST FBP2 KRT39 SP2 CYRIB SPMAP1 KRT33A NPBWR1 KLHL11 TIMM23 ZC2HC1C KCNA2 HOXB2 GJD3 CNTN1 TTLL6 RPL19 GPR179 NFE2L1 MRPL15 HOXB3 PLXDC1 KCNA3 NPC2 SYNDIG1L KRT12 MED1 RGS6 TMED10 KRT24 TNS4 ZFAND4 LASP1 CACNB1 PKIA VRTN DEPP1 KCNK12 KRT36 KRTAP4-7 DLST GSX2 ACLY LRIF1 KIF21A STAC2 RPS6KL1 KRT25 FBXO47 UBL4B HOXB1 FKBP10 NPEPPS PSMB3 FAM163A KRT20 NT5C3B KCNA10 CD53 AOPEP KRT222 SKAP1 LIN52 MARCHF8 TDRD5 CCR7 HOXB6 KRT19 ALOX5 MRPL10 SOAT1 AXDND1 ADAMTSL1 KRTAP9-2 RBM15 IGFBP4 EIF2B2 UBE2Z PROX2 ODAD4 SLC16A4 CNTLN OSBPL7 SIPA1L1 CWC25 ATP5MC1 LYPLA1 KRT23 PIP4K2B TMEM72 TCEA1 QSOX1 KRT40 RPL23 SCRN2 PARG SP6 LHX4 NPHS2 MSMB KRT15 DRAM2 ISCA2 HOXB4 EPCAM EPOP ATP6V1B2 COL22A1 RB1CC1 SH3GL2 HAP1 TBKBP1 MSH6 HOXB8 CDK5RAP3 KRT32 AREL1 KLHL10 MSH2 KRT27 LASP1NB CALCOCO2 JUP PDZRN4 FBXL20 CXCL12 KRT31 TOR1AIP2 KRT17 SOCS7 KRT10 KRT37 PNPO

Column: Table13.xlsx-Sheet1-Unnamed_17
Genes (171): KRT33A FBP1 KRT32 SNX11 PNPO ZNF22 IL7 KRTAP3-1 MED1 FBP2 VRTN RPL19 KRT20 ALDH6A1 NCOA4 CACNB1 HOXB4 MRPL15 ISCA2 LAMTOR5 KRT25 SRCIN1 KRT23 SP6 GJD3 ATP6V1H SP2 MRPL10 QSOX1 NT5C3B LIN52 SLC6A17 ODAD4 DAPK1 KCNA2 MSH6 NPEPPS FGF10 HOXB13 AREL1 TDRD5 PROX2 UBE2Z ATP5MC1 HOXB7 KRT222 ABCD2 SKAP1 SOAT1 SLC2A13 CALCOCO2 ACLY CCR7 HOXB1 TBX21 JUP RPS6KL1 SIPA1L1 KPNB1 CD53 MSH2 PCGF2 KRT37 CNTN1 KRT39 TOR1AIP1 KRTAP4-7 ABCD4 ALOX5 GSX2 RGS6 EPOP CTSL PARG NFE2L1 CEP350 KRTAP9-2 TMED10 TBKBP1 HOXB5 KRT17 VSX2 TCEA1 NPC2 EPCAM TOP2A DEPP1 AXDND1 TOR1AIP2 NPHS2 HOXB9 NEK9 KRT36 LRIF1 P3H4 DRAM2 HOXB2 CXCL12 KRT12 ASAP1 CWC25 LTBP2 AOPEP SYNDIG1L SLC18A1 COPZ2 RGS20 KRT27 MRPL45 FBXO11 FCF1 KRT15 ADAMTSL1 SH3GL2 HAP1 LRRK2 PSMB3 SMARCE1 SNF8 PLXDC1 EIF2B2 CHIC2 KRTAP3-3 HOXB3 KRT14 FKBP10 CYRIB MLLT6 KRT31 IGFBP4 CBX1 KCNA10 MLH3 PKIA PDGFRA KCNC4 MARCHF8 KLHL10 KRT9 LHX4 DLST KIF21A LASP1 OPRK1 LZTS1 KCNA3 KRT40 RBM15 RPL23 ATP6V1B2 RB1CC1 HOXB8 SOCS7 KRT16 PIP4K2B LYPLA1 HOXB6 KRT10 KRTAP16-1 TIMM23 PROK1 EIF1 MRPS30 CDK5RAP3 OSBPL7 KRT28 KRT24 YLPM1 CNTLN KRT19 TTLL6

Column: Table7.xlsx-Sheet_1-Unnamed_9
Genes (97): ADAMTSL1 ABCD4 ZFAND3 LRRK2 LGR4 MLH3 AXDND1 LIN7C GLO1 SYNDIG1L ADCY8 HS2ST1 COL22A1 FGF10 FAM163A ACBD6 CTSL MRPS30 ACYP1 FAM135B BTBD9 FBP1 TMED10 BBOF1 RPS6KL1 SH3GL2 DLST MSRB2 EFR3A REDIC1 CHIC2 LTBP2 RGR SOX11 FBP2 NEK9 CNTLN FCF1 CCSER2 TDRD5 OC90 ISCA2 HIVEP2 VSX2 GLP1R OTUD1 HHLA1 PKIA SOAT1 QSOX1 CCDC34 LMO4 ZC2HC1C BDNF YLPM1 KCNQ3 CDHR1 BBOX1 PDGFRA AOPEP MAN1A2 PTF1A TOR1AIP2 IL7 ABCD2 VTCN1 SLC2A13 SIPA1L1 LRIT1 DNAH8 AIG1 AREL1 GHITM VRTN TENT5C PCNX1 CEP350 LRIT2 ARMC3 GPR15LG KCNK5 LIN52 PROX2 GSX2 NPC2 TOR1AIP1 SAYSD1 PGF MDGA1 SELENOF ALDH6A1 EIF2B2 DAPK1 SGCZ NPHS2 LHX4 FIBIN

Column: Table7.xlsx-Sheet1-Unnamed_17
Genes (5): LGR4 NPHS2 PDGFRA FBP2 FBP1

Column: Table8.xlsx-Sheet_1-Unnamed_9
Genes (97): SLC25A36 GPRIN1 RNF44 NPC2 SELENOF HS2ST1 BBOF1 SIPA1L1 QSOX1 WDR3 ALDH6A1 TOR1AIP1 HK3 MXD3 VRTN TMED10 STXBP6 TENT5C PGF FAM163A TSPAN17 LHX4 TRIM42 LTBP2 MLH3 CHIC2 COMMD10 CNTLN NSD1 UIMC1 ACYP1 TLE1 MRPS30 LIN52 GLO1 OC90 PROX2 FGFR4 FGF10 ZFAND3 NPHS2 GDAP2 MDGA1 HIGD2A EFR3A UNC5C CLTB ISCA2 PCNX1 ZC2HC1C ARL10 RPS6KL1 DLST NOP16 HIVEP2 ADAMTSL1 SH3GL2 ADCY8 SEMA6A GSX2 PRELID1 ACBD6 ELAVL4 UNC5A ZNF346 GLP1R ABCD4 DNAH8 CLSTN2 PKIA SYNDIG1L CEP350 PDGFRA TIAM1 FAF2 KCNK5 FCF1 TDRD5 EIF2B2 SAYSD1 BMPR1B NEK9 TOR1AIP2 IL7 EIF4E1B SNCB SOAT1 MAN1A2 AXDND1 CDHR2 RAB24 LMO4 AREL1 BTBD9 AIG1 VSX2 YLPM1

Column: Table8.xlsx-Sheet1-Unnamed_17
Genes (46): CLSTN2 ISCA2 SNCB WDR3 NPHS2 TOR1AIP1 GPRIN1 TOR1AIP2 BTBD9 CNTLN CDHR2 ADCY8 STXBP6 SLC25A36 MDGA1 BMPR1B TMED10 NPC2 MLH3 PGF ADAMTSL1 YLPM1 SIPA1L1 PDGFRA TDRD5 LTBP2 NSD1 NOP16 UNC5C CEP350 TIAM1 LHX4 ABCD4 SEMA6A FAF2 SOAT1 QSOX1 HIGD2A FGF10 ELAVL4 SH3GL2 FGFR4 PRELID1 UIMC1 FCF1 UNC5A
